Source: Rummagene, which extracts columns of genes from supplementary tables. Genes are given as human symbols even where the study used another organism, and not in the table's order.

Genes (6): CCL5, MRC1, CXCL9, IL6, CXCL10, CD86
Column: 12964_2024_1571_MOESM1_ESM.docx-0-

Paper: PMC11094856
